Paper: PMC5667991
Source: Rummagene, which extracts columns of genes from supplementary tables. Genes are given as human symbols even where the study used another organism, and not in the table's order.

Column: oncotarget-08-78691.nxml--Unnamed_1
Caption: Further, we performed Scheffé analysis on all the 4 subgroups (BRCA**1**)  Transcripts specifically associated with each group and their corrected p-valueHGNC symbolNOSIPGGA3PPP3CBLAMP2GUK1RTN4C18orf25PSPC1EIF2AK1TBCBNOMO3EEF2RAB7AAESTRIM28HLA-DPA1COMTDEAF1CKS1BPACS1BAXRP11-603J24.9DGKZVEGFAPSMF1STK25RPL29EEF1B2TRMT112HDLBPPSMD2PRKCDSPNFTH1P15RAVER1RPL8CADGINS2VPS11KAT5TUBA4AFTH1P11GNA11MRPL22NDUFA13LINC00634RPS11TAF1CMAP1SPTPN6FUSNCOR2EHMT2ESPL1SPPL3XRCC6SGSM3HDGFYWHAZCARS2ZNF687FGF23CADM1RP11-466H18.1NMD3CDAN1CHPF2PCDH9WDR6RPL18ACAD8ATP5J2OCIAD1HNRNPA1NDUFC2DCTDARHGAP21MLECNAGKMED12NCALDPCBP2IRF7
Genes (79): HLA-DPA1 NCOR2 HNRNPA1 ESPL1 FGF23 NCALD RPL29 EIF2AK1 SGSM3 PTPN6 KAT5 RPS11 VEGFA SMIM45 ATP5MF RAVER1 GUK1 PSPC1 TRMT112 NDUFC2 NDUFA13 YWHAZ GGA3 CHPF2 DEAF1 TRIM28 TLE5 NMD3 ARK2N RTN4 CADM1 ARHGAP21 MRPL22 OCIAD1 ZNF687 PSMD2 NAGK TAF1C STK25 IRF7 CKS1B NOMO3 EEF2 PACS1 CARS2 PCBP2 CAD SPPL3 EHMT2 TBCB DCTD NOSIP LAMP2 COMT HDLBP XRCC6 BAX PRKCD RAB7A EEF1B2 WDR6 RPL18 ACAD8 SPN PPP3CB DGKZ FUS MED12 GINS2 PCDH9 HDGF RPL8 TUBA4A VPS11 MAP1S MLEC CDAN1 PSMF1 GNA11

Column: oncotarget-08-78691-s004.docx-0-Supplementary_Table_3_Transcripts_associated_with_each_subgroup_1
Genes (43): FGF23 PSPC1 ZNF687 NOMO3 OCIAD1 NOSIP CADM1 SGSM3 RPL18 WDR6 BRCA2 YWHAZ EEF2 DCTD LAMP2 RAB7A RTN4 GGA3 TBCB HNRNPA1 BRCA1 GUK1 IRF7 ACAD8 NDUFC2 CDAN1 PCDH9 NAGK PPP3CB CHPF2 NMD3 PCBP2 H3-3B XRCC6 ARK2N ATP5MF EIF2AK1 ARHGAP21 RAP2C CARS2 MED12 MLEC NCALD

Column: oncotarget-08-78691-s004.docx-0-Supplementary_Table_3_Transcripts_associated_with_each_subgroup_3
Genes (39): BAX RPL29 PACS1 PSMF1 KAT5 PSMD2 NDUFA13 RAVER1 RPL8 TRIM28 MAP1S NCOR2 SMIM45 SPPL3 DEAF1 ESPL1 VEGFA GINS2 TRMT112 GNA11 MRPL22 EEF1B2 HDLBP CAD PTPN6 TLE5 SPN FUS COMT STK25 HLA-DPA1 PRKCD DGKZ TAF1C CKS1B VPS11 RPS11 TUBA4A EHMT2

Column: oncotarget-08-78691-s003.docx-0-Supplementary_Table_2_Anova_test_results_1
Genes (81): STK25 MLEC RPL8 SMIM45 TAF1C TRMT112 PTPN6 DCTD NOSIP ATP5MF NCOR2 PCBP2 MED12 RAP2C SPN NMD3 PCDH9 NAGK COMT CHPF2 GNA11 TUBA4A ARK2N DGKZ IRF7 ESPL1 H3-3B EIF2AK1 RPS11 FGF23 PSMF1 EEF2 RAVER1 OCIAD1 WDR6 FUS NDUFC2 SPPL3 CKS1B PSPC1 RPL18 VEGFA MAP1S EEF1B2 PRKCD CARS2 PPP3CB HLA-DPA1 RAB7A VPS11 TBCB ZNF687 PSMD2 YWHAZ MRPL22 BAX LAMP2 CDAN1 DEAF1 NCALD XRCC6 TRIM28 GGA3 HDGF NOMO3 EHMT2 RTN4 GINS2 ARHGAP21 HNRNPA1 CADM1 GUK1 PACS1 NDUFA13 ACAD8 TLE5 CAD KAT5 SGSM3 RPL29 HDLBP
